Paper: PMC3581746
Source: Rummagene, which extracts columns of genes from supplementary tables. Genes are given as human symbols even where the study used another organism, and not in the table's order.

Column: nihms430496.pdf-0-symbol
Genes (25): ACTG1, ACTN1, ACTN4, ACTR1A, ACTR2, ACTR3, ARPC1A, CAPZA2, CLIC5, DSTN, ESPN, FSCN1, FSCN2, LCP1, MYO3B, MYO6, NHERF2, PLS1, PLS3, RDX, SPTAN1, SPTBN1, TWF2, WDR1, XIRP2

Column: nihms430496.pdf-0-Group_members
Genes (20): ACTG2, ACTN4, ACTR1A, ACTR2, CAPZA2, CLIC5, DSTN, ESPN, FSCN1, FSCN2, LCP1, MYO3B, MYO6, NHERF2, PLS1, PLS3, SPTAN1, SPTBN1, WDR1, XIRP2

Column: nihms430496.pdf-1-human_gene; nihms430496.nxml--Homologous
Caption: 24 hair-bundle proteins as candidate binding partners, including CDH23, PCDH15, USH1C, USH2A, and GPR98 (**Table 3**)  Candidate SLC9A3R2-binding proteinsPCDH15USH1CESPNCDH23RAC3USH2AGPR98ATP2B1ACTN1CIRBPCSNK1A1DMXL1ARHGAP17RPL18ACOPB1TJP2CSE1LFAM129BCTNNB1AGR3LIMCH1GOLGA4LAMB1ACTN2ATP2B2
Genes (13): CAB39L, CRACD, EPS8L2, HPRT1, LCP1, MYO3B, PAICS, PDZD7, PLS1, PLS3, SHTN1, TOM1L2, XPNPEP1

Column: nihms430496.pdf-1-symbol
Genes (12): CAB39L, CRACD, EPS8L2, HPRT1, LCP1, MYO3B, PAICS, PDZD7, PLS1, PLS3, TOM1L2, XPNPEP1

Column: nihms430496.pdf-2-Protein; nihms430496.nxml--Protein
Genes (25): ACTN1, ACTN2, ADGRV1, AGR3, ARHGAP17, ATP2B1, ATP2B2, CDH23, CIRBP, COPB1, CSE1L, CSNK1A1, CTNNB1, DMXL1, ESPN, GOLGA4, LAMB1, LIMCH1, NIBAN2, PCDH15, RAC3, RPL18A, TJP2, USH1C, USH2A

Column: NIHMS430496-supplement-1.xls-Sorted_by_abundance-Unnamed_10; NIHMS430496-supplement-1.xls-Sorted_by_enrichment-Unnamed_10
Caption: found in two or more experiments, we identified 1125 proteins from bundles (Fig. 1a; **Supplementary Table 1**)
Genes (745): A2M, AARS1, AARS2, ABCA1, ABCA3, ABCC4, ABCD2, ABCD3, ABHD12, ABHD12B, ACAA1, ACACB, ACAP2, ACBD5, ACLY, ACSF2, ACSS1, ACTB, ADAR, ADARB1, ADD1, ADD3, ADGRG1, ADGRG6, ADGRL2, ADGRL3, ADH1B, AFG3L2, AHNAK, AIMP1, AKT1, ALCAM, ALG12, ALS2, AMPH, ANGPTL2, ANKFY1, ANKRD17, ANKRD24, ANKRD28, ANKRD44, ANPEP, ANXA1, AP1G1, AP3B1, AP3B2, AP4E1, APBA3, APLP2, APOA1, APP, APPL1, APPL2, AQR, ARF4, ARFGAP2, ARFGEF2, ARFIP1, ARFIP2, ARFRP1, ARHGAP18, ARHGAP35, ARHGAP5, ARHGDIA, ARHGDIB, ARHGEF11, ARHGEF12, ARHGEF37, ARHGEF7, ARID1A, ARL13B, ARL8A, ARPC1B, ARSD, ASAP2, ASCC3, ATAD2, ATAD3A, ATL1, ATL2, ATP11A, ATP11B, ATP12A, ATP1A1, ATP5F1A, ATP6V0A1, ATP6V0A2, ATP6V1A, ATP6V1C1, ATP6V1H, ATP8A1, B4GALNT3, B4GALNT4, BCHE, BCKDHB, BCLAF1, BIN1, BIRC6, BLTP3A, BLTP3B, BMP2K, BPGM, BSG, BTF3, BUB3, C1GALT1, C1GALT1C1, CA2, CA7, CAD, CADM1, CADM2, CADPS, CADPS2, CALB1, CAMK2G, CAND1, CAND2, CANX, CAP1, CAP2, CAPN1, CAPN2, CAPN5, CAPN6, CAPZA1, CAPZA2, CARS1, CARS2, CASK, CBX1, CBX3, CCNK, CCNL1, CD46, CD81, CD9, CDC42BPA, CDC42BPB, CDH23, CDK5RAP2, CDS1, CDS2, CEPT1, CERS4, CES1, CFL2, CGN, CGNL1, CHCHD2, CHML, CISD1, CISD2, CLASP1, CLCN3, CLCN5, CLGN, CLINT1, CLTA, CLTCL1, CNTNAP1, CNTNAP2, COL11A1, COL4A1, COL4A5, COL5A1, COPG1, COPG2, COPS4, COX7A2, COX7A2L, CPNE3, CPS1, CRACD, CRTAP, CSNK2A1, CSNK2A2, CSTF1, CTAGE4, CTBP1, CTPS1, CTPS2, CTTN, CUL9, CYB5B, CYB5R2, CYB5R3, CYFIP1, CYP2J2, CYP46A1, DAZAP1, DBI, DBNL, DDB1, DDX3X, DDX4, DDX42, DDX46, DERL1, DERL2, DGKE, DGKZ, DHCR7, DHX8, DICER1, DLG1, DLG2, DMXL1, DMXL2, DNAJA3, DNAJC16, DNAJC5, DNAJC5B, DNAJC6, DNM1, DNM3, DNMBP, DOCK1, DOCK5, DOP1A, DOP1B, DPY19L1, DPY19L3, DSTN, DYNC1LI2, DYNLT1, DYNLT3, ECI1, EEF1A2, EEF1B2, EFHD1, EFHD2, EHD4, EIF3F, EIF3H, EIF3I, EIF4A2, EIF4A3, ELP1, ENO2, EPHX1, EPN2, ERC2, ERLIN1, ERO1A, ERO1B, ERP29, ESPN, ESPNL, ETHE1, EWSR1, EXT2, FAF1, FAF2, FAHD1, FAHD2A, FAM114A1, FAM114A2, FAM20B, FAM20C, FAM234A, FAM234B, FARSB, FAT1, FBXO2, FBXO44, FGFR2, FKBP10, FKBP3, FKBP4, FKBP9, FLII, FMO3, FMR1, FOLH1, FRY, FRYL, FSCN1, FSCN2, FUBP1, FUBP3, FUCA1, FUCA2, FUNDC1, FUNDC2, FXR1, G3BP2, GAA, GAK, GALE, GALNT3, GALNT6, GAPDH, GBF1, GCC2, GCSH, GDI2, GFAP, GFPT2, GGT1, GGT7, GJB6, GLA, GLB1, GLB1L2, GLYR1, GNPAT, GNPDA1, GOLM1, GOLM2, GOLPH3, GORASP1, GORASP2, GOT1, GOT2, GPAM, GPS1, GRIA4, GRK3, GSN, GSPT1, GSR, H1-0, H1-1, H1-10, H2AC20, HADHB, HAGH, HBS1L, HDAC1, HEATR1, HEATR5A, HEATR5B, HECTD1, HECW1, HERC1, HERC2, HERC4, HEXA, HEXB, HGS, HIBADH, HNRNPA2B1, HNRNPA3, HNRNPLL, HNRNPM, HOOK1, HOOK3, HPCA, HSD17B12, HSDL1, HSPG2, IDE, IFIH1, IGF1R, INPP5F, INSR, INTS4, IPO7, IPO8, IQGAP1, IQGAP2, IQSEC1, ITGA6, ITGA8, ITGA9, ITGAV, KALRN, KATNB1, KDM3A, KIAA1217, KIF5C, KLC4, KTN1, LACTB2, LAMB1, LAMB2, LAMC1, LAMP1, LAMP2, LAP3, LARP1B, LARP7, LBR, LDB3, LDHA, LDHB, LEMD2, LEMD3, LGALS1, LGMN, LIMA1, LIMCH1, LMO7, LMTK2, LONP1, LONP2, LPCAT3, LRRC47, LRRFIP2, LTA4H, MACROH2A1, MACROH2A2, MAN1A2, MAN1B1, MAPK8IP3, MARK3, MATK, MBOAT2, MCAM, MCCC1, MCCC2, ME1, ME3, MIA3, MME, MMEL1, MPDZ, MPP7, MPRIP, MPST, MSI1, MTA3, MTHFD1, MTHFD1L, MTOR, MYEF2, MYO7A, MYO7B, NAA15, NAA16, NACA2, NACAD, NAGA, NAP1L1, NAP1L4, NCBP2, NFASC, NIBAN1, NIBAN2, NIPBL, NLGN4X, NLN, NOLC1, NPEPL1, NPTN, NRDC, NUCLEOLIN, NUDT5, NUP153, NUP160, NUP214, NUP58, NUP62, OAT, OBSCN, OXSR1, P3H1, P4HA1, P4HA2, PACSIN1, PACSIN2, PALS1, PAPSS1, PAPSS2, PATJ, PCCA, PCCB, PCDH15, PDCD6, PDE4DIP, PDHB, PDK1, PDLIM5, PDS5A, PDS5B, PDZD7, PFKL, PFKP, PGAM1, PGM2, PICALM, PIGK, PIK3C2A, PIK3C3, PLA2G6, PLBD2, PLCB1, PLCG1, PLCH2, PLEKHA5, PLEKHA7, PMPCA, PNPLA6, PNPLA7, PNPLA8, PODXL2, POGLUT2, POGLUT3, PPA1, PPA2, PPFIA4, PPIC, PPID, PPIG, PPP1CC, PPP2CA, PPP2R2D, PPP2R5D, PPP2R5E, PPP3CB, PPP6R2, PPP6R3, PREX1, PRKACB, PRKG1, PRPF19, PRPF4, PRPF40A, PRRC2C, PSAPL1, PSMC3, PSMD12, PSMD14, PSMD6, PSMD7, PTBP1, PTK7, PTPN11, PTPRA, PTPRF, PTPRZ1, PUF60, PYGB, PYGL, QRICH1, QRSL1, QSOX1, QSOX2, RAB5A, RAE1, RAF1, RANBP10, RANBP9, RAP1A, RASGRP3, RBBP7, RBM14, RBM14-RBM4, RBM15B, RBM26, RBM27, RBM39, RBM5, RBM6, RDH14, REEP5, REEP6, RFX2, RHOJ, RHOT1, RHOT2, RNPEP, ROR1, ROR2, RPAP3, RPL17, RPL9, RPS6KA2, RPS6KA3, RRBP1, RSPH1, RTN1, RTN4, RUFY1, SACM1L, SART3, SCAF8, SEC22A, SEC23A, SEC23B, SEC31A, SEC31B, SELENBP1, SELENOI, SERPINB1, SERPINB6, SERPINB7, SF3A1, SF3B3, SFSWAP, SFXN1, SFXN3, SKIC8, SLC16A3, SLC16A7, SLC17A6, SLC17A8, SLC25A24, SLC25A25, SLC27A1, SLC27A4, SLC2A1, SLC2A14, SMAD2, SMARCA1, SMARCA2, SMARCA4, SMG1, SMU1, SNRNP200, SNX13, SNX14, SORBS1, SORBS2, SORCS1, SORCS2, SPAG1, SPAG9, SPEN, SPG7, SPTB, SPTBN1, SRCIN1, SRGAP1, SRGAP3, SRI, SRPK1, SRPK2, SRRM1, SRSF7, SSB, STAG1, STAG2, STAM2, STARD10, STAT3, STAT5A, STAU1, STAU2, STIM2, STK10, STK3, STK39, STRAP, STRN, STT3A, STT3B, STX1A, STX2, STXBP1, STXBP3, SUCLG1, SUCLG2, SULT1B1, SUMO3, SVIL, SYN1, SYN3, SYNJ1, SYNJ2, TAF15, TAF3, TANC2, TAOK3, TBC1D8B, TBC1D9B, TBL1XR1, TBXAS1, TCERG1, TCOF1, TECRL, TENM4, TFRC, TGFBRAP1, THBS1, THBS4, THNSL1, THNSL2, THOP1, THRAP3, TJP1, TJP2, TMEM63B, TMEM63C, TOMM70, TOP1MT, TOP2A, TPM3, TRAPPC10, TRIO, TRIOBP, TRIP11, TRIP12, TTC38, TUT4, TUT7, TXN, TXNL1, TXNRD3, UACA, UBA3, UBA6, UBA7, UBAP2, UBB, UBE2D2, UBE2O, UBE2V2, UBE3A, UBE4A, UBE4B, UBQLN1, UBQLN4, UBR4, UBR5, UGGT1, UGGT2, UNC45A, UPF1, UQCRC2, USH1C, USH2A, UXS1, VAMP2, VAPA, VAPB, VCP, VILL, VIT, VPS26A, VPS26B, VPS29, VPS33B, VPS39, WASF2, WASL, XIRP2, XPO4, XPO7, YARS1, YBX3, ZC3HAV1, ZMYM4, ZNF532

Column: NIHMS430496-supplement-1.xls-Sorted_by_abundance-Unnamed_11; NIHMS430496-supplement-1.xls-Sorted_by_enrichment-Unnamed_11
Caption: found in two or more experiments, we identified 1125 proteins from bundles (Fig. 1a; **Supplementary Table 1**)
Genes (159): AARS1, ACAT2, ACLY, ACO1, ACTB, ACTR3B, ADH1B, ADH5, AHCY, AKR1B1, ALDH2, ALDH7A1, ALDH9A1, AMPH, ANKRD24, ANXA5, AP3M2, APBA3, APPL1, ARF4, ARFGEF2, ARHGDIA, ARL13B, ARPC1B, ATP5F1A, ATP6V0A1, ATP6V1A, ATP6V1H, ATP8B1, BUB3, CA2, CA7, CACNA2D2, CALB1, CAPZA1, CAPZA2, COPS4, CRACD, CSNK2A1, CTBP1, CTSC, DDB1, DNAJA4, DNM1, DSTN, DYNC1LI1, EEA1, EEF1A2, EHD4, EIF3A, EIF3F, EIF3I, EIF4A2, EML1, ENO2, EPB41L3, ESPN, ESPNL, FARSB, FKBP4, FSCN1, FSCN2, FUCA1, FUCA2, GAA, GAPDH, GBF1, GDI2, GLA, GLB1, GOT1, GPS1, HEXA, HK2, HNRNPA2B1, HNRNPA3, HNRNPF, HNRNPK, HSP90AA1, HSP90AB1, HSPA2, IDE, KIF1A, LDHA, LDHB, LGALS1, LMO7, LTA4H, LUC7L2, MAN2B2, ME1, MRC2, MYO1C, MYO3B, MYO6, MYO7A, NACA2, NAP1L1, NONO, NPEPL1, NPEPPS, OSBPL10, OSBPL1A, PACSIN1, PAFAH1B1, PDZD7, PFKL, PFKP, PGAM1, PGM2, PITPNB, PLS1, PLS3, PPA1, PPIA, PPID, PPP1CC, PPP2CA, PPP2R2D, PRDX1, PRKACB, PRKAR2A, PRPS1L1, PSMC3, PSMD12, PSMD6, PSMD7, PYGB, RAB5A, RBBP7, RBM12, RNPEP, SERPINB7, SERPINF1, SFPQ, SH3GLB2, SNX5, SPAG1, SPAG9, SPTAN1, SPTBN1, SRSF1, STARD10, STXBP1, SUMO3, SYN3, TARS1, THOP1, TOM1, TXN, UBA7, UBB, VAPA, VCP, VDAC2, VIT, VPS26A, XIRP2, YARS1

Column: nihms430496.nxml--Group_members
Genes (43): ACTL6A, ACTN4, ACTR10, ACTR1A, ACTR2, ARPC2, ARPC4, CAPZA1, CAPZA2, CLIC5, CORO1C, CORO2B, DSTN, EPS8L2, ESPN, ESPNL, FSCN1, FSCN2, GRXCR1, GSN, HIP1, LCP1, LIMA1, LMO7, MEMO1, MPRIP, MYO15A, MYO1C, MYO1H, MYO3A, MYO3B, MYO6, MYO7A, NHERF2, PFN2, PLS1, PLS3, SPTAN1, SPTBN1, SYN1, VCL, WDR1, XIRP2

Column: NIHMS430496-supplement-2.xls-Data-Unnamed_2
Caption: these or other protein-protein interaction databases. We therefore manually curated our protein interaction list (**Supplementary Table 2**)
Genes (80): ACLY, ACO2, ATP5F1A, ATP5F1B, ATP5F1C, ATP5F1E, ATP5MC1, ATP5ME, ATP5MF, ATP5MG, ATP5PB, ATP5PD, ATP5PO, COX4I1, COX5A, COX6A1, COX6C, COX7A2, COX7A2L, COX7B, COXFA4, FH, H1-0, H1-1, H1-10, H2AJ, H2BC1, H2BC21, H4C5, IDH3A, IDH3B, LBR, LMNA, LMNB1, LMNB2, MACROH2A1, MACROH2A2, MDH2, NDUFA10, NDUFA12, NDUFA2, NDUFA5, NDUFA8, NDUFA9, NDUFB10, NDUFB3, NDUFB4, NDUFB5, NDUFB6, NDUFB8, NDUFB9, NDUFC2, NDUFS1, NDUFS2, NDUFS3, NDUFS5, NDUFS6, NDUFS7, NDUFS8, NDUFV1, NDUFV2, OGDH, OGDHL, PDHA1, PDHB, PDHX, SDHA, SDHB, SLC25A3, SLC25A6, SUCLA2, SUCLG1, UQCR10, UQCR11, UQCRB, UQCRC1, UQCRC2, UQCRFS1, UQCRH, UQCRQ

Column: NIHMS430496-supplement-2.xls-Data-Unnamed_4
Caption: these or other protein-protein interaction databases. We therefore manually curated our protein interaction list (**Supplementary Table 2**)
Genes (74): ACLY, ACO2, ATP5F1A, ATP5F1B, ATP5F1E, ATP5MC1, ATP5ME, ATP5MF, ATP5MG, ATP5PB, ATP5PD, ATP5PO, COX4I1, COX5A, COX6A1, COX6C, COX7A2, COX7A2L, COX7B, COXFA4, FH, H1-0, H1-1, H1-10, H2BC21, IDH3A, IDH3B, LBR, LMNA, LMNB1, LMNB2, MACROH2A1, MACROH2A2, MDH2, NDUFA10, NDUFA12, NDUFA2, NDUFA5, NDUFA8, NDUFA9, NDUFB10, NDUFB3, NDUFB4, NDUFB5, NDUFB6, NDUFB8, NDUFB9, NDUFC2, NDUFS1, NDUFS2, NDUFS3, NDUFS5, NDUFS6, NDUFS7, NDUFS8, NDUFV1, NDUFV2, OGDH, OGDHL, PDHA1, PDHB, PDHX, SDHA, SDHB, SLC25A3, SUCLG1, UQCR10, UQCR11, UQCRB, UQCRC1, UQCRC2, UQCRFS1, UQCRH, UQCRQ

Column: NIHMS430496-supplement-3.xls-Interaction_data-Entry_1
Caption: to both validate interactions and identify additional ones. All interactions identified are cited in **Supplementary Table 3**
Genes (55): ACTG1, ACTN1, ACTR2, ACTR3, ADGRV1, ANXA5, ANXA6, ARF1, ARPC1A, ARPC2, ARPC4, ATP2B2, CAPZA1, CDC42, CDH23, CORO2B, DPYSL2, DSTN, EHD3, EPS8L2, ESPN, FSCN2, GDI2, GNAI1, GNB1, GSN, KALRN, LMO7, MYO15A, MYO1C, MYO3B, MYO6, MYO7A, NHERF2, PAK3, PCDH15, PDE1C, PDZD7, PFN2, PIP4K2B, PLS1, PRKACB, PRKAR2A, RAB11B, RAB5C, RAC3, RDX, RHOA, TPM1, TRIOBP, TWF2, USH1C, WDR1, XIRP2, YWHAQ

Column: NIHMS430496-supplement-3.xls-Interaction_data-Entry_2
Caption: to both validate interactions and identify additional ones. All interactions identified are cited in **Supplementary Table 3**
Genes (56): ACTG1, ACTN1, ACTR2, ADGRV1, ANXA5, ANXA6, ARF1, ARHGAP17, ARHGDIA, ARPC2, ARPC4, ATP2B2, CALB2, CAPZA1, CDC42, CDH23, CLIC5, CORO2B, DPYSL2, DSTN, EHD3, EPS8L2, ESPN, FLNB, FSCN2, GDI2, GNAI1, GNB1, KALRN, LMO7, MYO15A, MYO1C, MYO3B, MYO6, MYO7A, OCM, PAK3, PCDH15, PDZD7, PFN2, PIP4K2B, PLS1, PRKAR2A, PTPRQ, RAB11B, RAB5C, RAC3, RDX, RHOA, SLK, TRIOBP, TWF2, USH1C, USH2A, XIRP2, YWHAQ
